Paper: PMC8496082
Gene lists read by software from the paper's tables and supplementary files (Rummagene). Names were converted to human gene symbols, whatever the organism studied; row order is not kept.

Column: 12864_2021_8035_MOESM2_ESM.xls-Sheet1-DEmRNA_716_downregulated_828_upregulated
Caption: Additional file 2: Table S2. DEmRNA related data
Genes (1542): A2M, AACS, AAR2, ABCA1, ABCA2, ABCA7, ABCB7, ABCB9, ABCC4, ABCC5, ABCC8, ABCF2, ABCG4, ABHD15, ABHD4, ABL1, ABLIM2, ABTB1, ACAP3, ACHE, ACKR1, ACKR3, ACOT7, ACOT8, ACSBG1, ACSL6, ACTMAP, ACTR3B, ACVR1, ADAM11, ADAM17, ADAM9, ADAMTS15, ADAP1, ADAP2, ADARB1, ADCY1, ADCY5, ADRA2C, AEBP1, AFAP1L1, AGA, AGAP2, AGPS, AHI1, AHR, AIFM3, AIMP2, AK5, AKR1C1, ALDH8A1, ALKBH6, ALOX5AP, ALYREF, AMMECR1L, AMN1, AMPD2, ANAPC15, ANGPTL2, ANK2, ANK3, ANKRD29, ANKRD34A, ANKRD39, ANKRD9, ANKS1B, ANO3, ANO6, ANP32B, ANTXR1, ANXA3, ANXA5, AP1G2, AP3B2, AP3M1, APBA1, APBB1IP, APCDD1, APH1A, APLN, APLNR, APLP1, APOL6, AQP1, AR, ARFGAP3, ARHGAP18, ARHGAP42, ARHGAP44, ARHGDIB, ARHGDIG, ARHGEF6, ARL4A, ARPC5L, ARRB1, ARRDC3, ARRDC4, ART3, ASCL1, ASF1B, ASIC2, ASPHD1, ASRGL1, ATL3, ATP2B3, ATP6V0A1, ATP6V1D, ATP6V1G2, ATP6V1H, ATRAID, AURKA, AURKB, AZIN2, B3GALT6, B3GAT1, B3GNT4, B3GNT9, B4GALNT1, BACH1, BAIAP2, BARD1, BCAN, BCAS1, BCAS4, BCL11A, BCL2L11, BDH1, BEGAIN, BEST3, BEX2, BEX5, BGN, BHLHE22, BIN1, BIRC5, BLCAP, BLOC1S4, BMP2, BMP7, BMPR1A, BRICD5, BRSK1, BRSK2, BRWD1, BST2, BTG2, BTG3, BTNL9, BUB1, BUB1B, BUD13, C12orf76, C1GALT1C1, C1QC, C1QL1, C1QTNF4, C1R, C1orf226, C1orf56, C22orf39, C2CD2L, C3, C4orf46, C5AR1, C5orf15, CA11, CABLES1, CABP1, CACNA1B, CACNA1I, CACNA2D2, CACNA2D3, CACNB1, CACNB2, CACNB3, CACNG3, CACNG4, CADPS, CADPS2, CALB1, CALB2, CALCRL, CALR, CALU, CALY, CAMK1, CAMK1G, CAMK2A, CAMK2B, CAMK4, CAMKK1, CAMKK2, CAMKV, CAMTA2, CAPN3, CARTPT, CASKIN1, CAV1, CBFA2T3, CBFB, CBX7, CCDC136, CCDC160, CCDC50, CCDC71L, CCDC80, CCDC92, CCDC97, CCK, CCKBR, CCL2, CCL4, CCM2, CCNB1, CCNB2, CCND1, CCP110, CCR1, CD163, CD24, CD248, CD300A, CD4, CD44, CD53, CD74, CD82, CD84, CD9, CD93, CD99, CDC20, CDC42EP1, CDC42EP4, CDC73, CDCA4, CDCA7, CDCA8, CDH18, CDH8, CDK1, CDK18, CDK2, CDK4, CDK6, CDKAL1, CDKN2B, CDKN2C, CDKN2D, CDT1, CDYL, CELF3, CELF4, CELF5, CELF6, CENPB, CENPF, CENPH, CENPM, CENPQ, CENPU, CENPW, CEP15, CES4A, CFAP418, CFI, CGREF1, CH25H, CHCHD10, CHD5, CHI3L2, CHIC2, CHN1, CHN2, CHRD, CHST14, CHST3, CHST9, CHSY1, CKAP2, CKAP4, CKMT2, CLDN10, CLEC2L, CLIC1, CLIC4, CLMN, CLSTN3, CLVS1, CMTM3, CMTM6, CNDP1, CNGA3, CNKSR1, CNN3, CNNM1, CNPPD1, CNPY3, CNTN4, CNTNAP4, COL1A1, COL1A2, COL3A1, COL4A1, COL4A2, COL5A2, CORO6, COX7A1, CPEB1, CPLX1, CPLX2, CPLX3, CPNE3, CPNE6, CPNE9, CPSF3, CPT1C, CPVL, CPXM1, CRABP1, CREB3L2, CRELD1, CRHR1, CRISPLD1, CRTAM, CRTAP, CRYM, CSPG4, CTNS, CTSK, CTSO, CTSS, CXCL10, CXCL16, CXCR4, CYBB, CYFIP2, CYGB, CYP2C8, CYP2E1, CYP2U1, CYP46A1, CYP4X1, CYTL1, DAD1, DAP, DARS2, DBNDD1, DBP, DBR1, DCAF16, DCLRE1B, DDHD2, DDN, DDOST, DDX25, DEF8, DEGS2, DEK, DERA, DGKE, DGKZ, DHRS11, DHRS3, DHRSX, DHX40, DISP1, DISP2, DLG2, DLG4, DLL1, DMTN, DMXL2, DNAAF2, DNAJA4, DNM1, DNMBP, DNTTIP1, DOC2A, DOCK9, DOLK, DPY19L4, DPYSL3, DRAXIN, DSCC1, DTL, DTNB, DTX3L, DYNC1I1, DYNC2I2, ECM2, EDNRA, EEF1A2, EFS, EGFL7, EGR4, EIF4E3, EIF4EBP1, ELAPOR1, ELF1, ELK3, ELMO1, EME2, EMILIN1, EML2, EML6, EMP1, ENAH, ENPP2, ENTPD3, ENTPD6, EPB41L3, EPCAM, EPCIP, EPHB4, EPHB6, ERAP1, ERAP2, ERF, ERICH3, ERLIN2, ERP44, ESYT3, ETAA1, ETS1, EVI2B, EVL, EXT2, EZH1, EZH2, F2R, F2RL1, FAAH, FABP6, FAM131A, FAM131C, FAM149A, FAM181B, FAM184A, FANCE, FANCF, FARS2, FAT2, FAXC, FBXL16, FBXL2, FBXO16, FBXO2, FBXO30, FBXO44, FBXO5, FBXO9, FBXW7, FBXW9, FCER1G, FCGBP, FCGRT, FCHO1, FDX1, FERMT1, FGF13, FGFBP3, FGFR2, FIBIN, FIGN, FJX1, FKBP10, FKBP1B, FLNC, FLVCR2, FLYWCH1, FMNL1, FNDC3A, FNDC5, FOXJ1, FOXM1, FOXRED1, FPR3, FSTL1, FXYD1, FXYD7, FZD2, GABARAPL1, GABRA1, GABRA2, GABRA5, GABRA6, GABRB2, GABRD, GABRG2, GAD1, GAD2, GAL3ST4, GALNT1, GALNT10, GALNT15, GALNT16, GALNT9, GANAB, GARIN5A, GARNL3, GAS1, GAS7, GBP1, GBP3, GCC1, GCK, GDA, GDPD5, GEM, GFOD1, GIMAP2, GIMAP4, GIMAP6, GIMAP8, GINS2, GJB6, GLDC, GLE1, GLIPR2, GLIS2, GLS2, GLT1D1, GNA13, GNAI3, GNB4, GNB5, GNG12, GNG13, GNG3, GNG5, GNL3L, GNS, GOLGA7B, GOLIM4, GOLM1, GOLT1A, GPC4, GPHN, GPR12, GPR173, GPR183, GPR22, GPR34, GPR85, GPRASP1, GPX7, GRIN1, GRIN2C, GRIPAP1, GRM2, GRM3, GRM4, GRN, GSDMB, GTF3C6, GUCA1A, H1-2, H6PD, HAGH, HAGHL, HAPLN2, HAPLN4, HAS2, HCFC1R1, HCK, HCLS1, HEATR1, HECTD4, HERC1, HES6, HEY1, HEY2, HHATL, HID1, HIP1, HJURP, HK2, HLA-A, HLA-B, HLA-C, HLA-DMA, HLA-DMB, HLA-DOA, HLA-DPA1, HLA-DPB1, HLA-DQA1, HLA-DRA, HMGCLL1, HMGN4, HMOX1, HNMT, HNRNPF, HOOK1, HOPX, HPCA, HPCAL1, HPCAL4, HPGDS, HRH1, HRH3, HSD11B1L, HSD17B10, HSD17B8, HSF4, HSPH1, HTR5A, ICA1, ICAM2, ID1, ID3, ID4, IDH1, IFI35, IFIH1, IFIT2, IFIT3, IFT52, IFT70A, IGDCC4, IGFBP2, IGFBP3, IGFBP4, IGFBP5, IGFBP7, IGSF6, IL10RB, IL13RA1, IL17RD, ILF2, IMPDH2, INHBB, INPP5F, INPP5J, INTS6, IQGAP3, IQSEC3, IRAK1, IRF2BP2, IRF8, IRX1, ISG15, ITCH, ITGA6, ITGB2, ITGB8, ITPKC, ITPR1, ITPR2, ITPRIP, ITPRIPL2, JADE3, JAG1, JAKMIP1, JAKMIP3, JPH1, JPH3, KALRN, KCNA1, KCNAB1, KCNAB2, KCNC1, KCNC3, KCNC4, KCNH3, KCNIP2, KCNIP4, KCNJ8, KCNJ9, KCNK1, KCNK9, KCNN1, KCTD1, KCTD11, KCTD13, KCTD20, KCTD3, KCTD5, KDELR2, KDM5A, KDR, KIAA0040, KIAA0319, KIAA0408, KIAA0513, KIAA0930, KIF11, KIF15, KIF18B, KIF20A, KIF2C, KIF4A, KIF5A, KIF5C, KIF7, KIFC1, KIFC2, KIRREL3, KLC1, KLC2, KLF10, KLHL25, KLHL3, KLHL35, KNDC1, KRT222, L1CAM, LAMC1, LAP3, LARP6, LBR, LCP1, LDB3, LDLRAD3, LFNG, LGALS3BP, LGI1, LGI3, LGI4, LHFPL2, LHPP, LILRB4, LIMA1, LIN7B, LIX1L, LMAN2, LMNB1, LMNB2, LMO3, LMO7, LMTK1, LOXL2, LOXL3, LPCAT4, LPL, LPXN, LRATD2, LRP10, LRP5, LRRC17, LRRC3B, LRRC42, LRRC55, LRRC7, LRRN1, LRRN4CL, LRTM2, LSM2, LTBP1, LTF, LY6E, LY86, LY96, LYRM9, LYSMD4, LYZ, MACROD2, MAFK, MAGED2, MAGT1, MAL, MAL2, MAML2, MAN2A2, MANEA, MAP1LC3A, MAP3K10, MAP3K12, MAP3K9, MAP4K2, MAP7D2, MAPK10, MAPK8IP2, MAPK8IP3, MAPK9, MAPKAPK3, MAPKBP1, MAPRE1, MAPRE3, MASP1, MAST1, MATK, MCF2, MCF2L, MCM2, MCM3, MCM4, MCM5, MCTP1, MDFI, MDH1, MDK, MED20, MELK, MEST, METTL18, MEX3A, MFAP4, MFNG, MFSD2A, MGAT5B, MGLL, MGME1, MICAL2, MIF4GD, MIS12, MIS18A, MKI67, MLEC, MMP14, MMP16, MMP2, MMP9, MNDA, MOB1A, MOBP, MOCS3, MOG, MPEG1, MPP3, MPPED1, MPZL1, MROH1, MRPL50, MRPS16, MS4A4A, MSN, MSR1, MSTN, MSX1, MT1M, MT3, MTCH2, MTCL1, MTHFD2, MTM1, MYBPC1, MYC, MYCBP2, MYCN, MYD88, MYH7B, MYRF, MYT1L, N4BP2, N4BP2L1, NAGA, NAGLU, NAGPA, NAPB, NBL1, NCAPD2, NCAPG, NCAPH, NCDN, NCF2, NCF4, NCKAP1L, NCOA7, NCSTN, NDC80, NDEL1, NDRG2, NDRG4, NDUFAF5, NEBL, NECAB1, NECAB2, NEDD1, NEDD4L, NEFH, NEFL, NEFM, NES, NEURL1, NEUROD2, NEUROD6, NGB, NGFR, NHSL1, NIBAN1, NIBAN2, NID1, NIFK, NIP7, NIPAL3, NKAIN2, NKAIN4, NMB, NME7, NOTCH1, NOTCH2, NOTCH3, NPAS2, NPAS3, NPM2, NPTN, NPY1R, NQO2, NR4A1, NRG1, NRGN, NRIP3, NRM, NRSN1, NRXN3, NSG1, NTN1, NUDT14, NUF2, NUSAP1, NXT1, NXT2, OAS3, ODC1, OGDHL, OIP5, OLFM1, OLFM3, OLFML2A, OLFML2B, OLFML3, OLR1, OPALIN, OSBPL1A, OSGIN2, OSTC, P2RX5, P2RY1, P4HA1, PACSIN1, PAICS, PAIP2B, PAK1, PAK6, PALD1, PALM, PANX1, PANX2, PARD3B, PARP14, PARP4, PBK, PCDH12, PCDH18, PCDHB16, PCDHB2, PCLO, PCNA, PCP4, PCP4L1, PDE1B, PDE1C, PDE2A, PDGFC, PDIA2, PDIA4, PDK2, PDLIM5, PDPN, PEG10, PENK, PEX12, PFN1, PGD, PGGT1B, PGM2, PHACTR3, PHKG1, PHLDA1, PHYHIP, PI4KA, PICK1, PIK3AP1, PIN1, PINK1, PIP5K1B, PITPNM1, PITPNM3, PITRM1, PKN1, PKP4, PLA2G4A, PLA2G4C, PLAAT4, PLAGL2, PLAU, PLCH2, PLD3, PLEK, PLEKHA1, PLEKHA2, PLEKHA4, PLEKHF2, PLEKHH1, PLGRKT, PLIN3, PLOD1, PLP2, PLTP, PLVAP, PLXDC2, PM20D2, PNCK, PNMA3, PNMA6A, POFUT1, POGLUT2, POGLUT3, POLA1, POLB, POLR1B, POU3F2, PPFIA2, PPFIA3, PPFIA4, PPIC, PPIP5K1, PPM1G, PPM1J, PPP1R12C, PPP1R13B, PPP1R14A, PPP1R14B, PPP1R16B, PPP1R18, PPP1R1A, PPP1R37, PPP1R3B, PPP1R3E, PPP2R2B, PPP2R2C, PRCD, PRDX4, PREPL, PRKAG2, PRKAR1B, PRKCB, PRKCG, PRKCZ, PRKD1, PRKD3, PRKX, PRMT8, PROCR, PROS1, PRRG3, PRRT2, PRRX1, PRSS2, PRSS3, PRTFDC1, PSD, PSKH1, PSMB8, PSME1, PSPH, PSTK, PTGDS, PTGS1, PTH1R, PTK2B, PTPN5, PTPRN, PTPRR, PTPRZ1, PTTG1IP, PTX3, PVALB, PXDC1, PXDN, PXK, PXYLP1, PYCR1, PYGM, PYGO1, QDPR, QSER1, RAB11FIP4, RAB15, RAB20, RAB26, RAB29, RAB32, RAB3A, RAB40B, RAD51AP1, RALGPS1, RALYL, RAP1GAP, RAP1GAP2, RAPGEF4, RAPGEF5, RAPGEFL1, RARA, RASAL1, RASD2, RASGEF1A, RASSF7, RB1, RBFOX1, RBL1, RBM11, RBM12, RBM43, RBP4, RCAN2, RCBTB2, RCC1, RCOR2, RDH10, RDX, REEP3, RELL2, RELN, REST, RFC2, RFPL2, RFTN2, RFWD3, RFX7, RFXAP, RGS1, RGS11, RGS14, RGS19, RGS20, RGS4, RGS7, RGS8, RHBDL1, RHNO1, RHOF, RIC3, RIGI, RIMBP2, RIMS1, RIMS2, RIN2, RIPK2, RIT1, RIT2, RMI1, RNASE2, RNASE6, RNASEH2A, RNF175, RNF220, ROGDI, RP2, RPE65, RPH3A, RPLP0, RPN1, RPN2, RPRML, RPS6KL1, RRM1, RRM2, RSU1, RTN1, RTN2, RTN4R, RTP4, RUNDC3A, RUSC1, RYR1, RYR2, S100A1, S100A10, S100A11, S100A16, S100A6, S1PR3, SALL1, SAMD9, SAMD9L, SAMSN1, SAP30, SASH3, SAYSD1, SCAPER, SCARA3, SCARF2, SCN1B, SCN2A, SCN2B, SCRT1, SDC1, SDSL, SEC31B, SEC61A1, SEMA4A, SEMA5B, SERGEF, SERINC5, SERP2, SERPINE1, SERPINI1, SFRP2, SFRP4, SGIP1, SGPL1, SGSM2, SH2D5, SH3BP4, SH3BP5, SH3GL3, SH3GLB2, SHANK1, SHANK3, SHF, SIGIRR, SIGMAR1, SIX1, SLC12A4, SLC12A5, SLC13A5, SLC16A1, SLC16A2, SLC16A4, SLC16A9, SLC17A7, SLC1A6, SLC25A1, SLC25A13, SLC25A15, SLC25A22, SLC25A27, SLC25A48, SLC26A8, SLC2A10, SLC2A3, SLC30A6, SLC31A2, SLC35D2, SLC35F2, SLC35F3, SLC38A3, SLC39A1, SLC61A1, SLC66A2, SLC6A15, SLC6A17, SLC6A9, SLC7A10, SLC7A7, SLC8A2, SLCO4A1, SLPI, SMAD5, SMARCC1, SMC1A, SMC3, SMIM15, SMIM3, SMIM8, SMO, SMOC1, SNAP25, SNAP91, SNAPC1, SNCA, SNCB, SNCG, SNX18, SNX32, SOCS4, SOHLH1, SORBS2, SOWAHA, SOWAHC, SOX11, SOX2, SOX3, SOX4, SOX6, SPARC, SPC25, SPINT2, SPIRE2, SPOCD1, SPOCK3, SPP1, SPPL2A, SPSB1, SPSB4, SPTB, SPTBN2, SPTBN4, SPTSSA, SPX, SRBD1, SRCIN1, SRFBP1, SRPX2, SRRM3, SRRM4, SRXN1, SSRP1, SST, ST18, ST6GAL1, ST6GALNAC6, ST8SIA3, STARD10, STAT1, STAT4, STAU2, STC2, STEAP2, STEAP3, STK17A, STMN1, STMN2, STMN4, STOML1, STON1, STX1A, STX1B, STXBP1, STXBP5, STXBP6, SUCLG2, SUCO, SULF2, SULT1A1, SULT1C4, SULT4A1, SURF4, SV2B, SYCE1, SYDE1, SYN2, SYNCRIP, SYNDIG1L, SYNE1, SYNE4, SYNGR1, SYNGR3, SYNPR, SYP, SYPL1, SYT1, SYT12, SYT2, SYT3, SYT4, SYT5, SYTL4, TAC1, TAC3, TAGAP, TAGLN2, TAGLN3, TAP1, TBPL1, TCF12, TCF19, TCF3, TCF7L1, TCTN3, TEAD1, TESPA1, TEX261, TF, TGFBI, TGFBR1, TGFBR2, TGIF2, THG1L, TIAM2, TIMELESS, TIMP4, TLCD3A, TLE5, TLR2, TMCC2, TMEM119, TMEM120B, TMEM123, TMEM130, TMEM144, TMEM151B, TMEM170A, TMEM178A, TMEM185B, TMEM204, TMEM209, TMEM235, TMEM248, TMEM25, TMEM255A, TMEM263, TMEM43, TMEM74B, TMEM91, TMT1B, TMX1, TNC, TNFRSF10B, TNFRSF12A, TNFRSF19, TNFRSF1A, TNIP2, TNNT1, TOP2A, TOP6BL, TOR3A, TP53, TP53I3, TP53INP1, TP53RK, TPD52, TPD52L1, TPRN, TPX2, TRAF4, TRAM1, TRAM2, TREM2, TRIB3, TRIM14, TRIM21, TRIM25, TRIM3, TRIM4, TRIM5, TRIM56, TROAP, TRPM2, TRPM3, TRPS1, TSEN15, TSKU, TSPAN11, TSPAN12, TSPAN6, TSPO, TSPYL2, TTC27, TTC28, TTC7B, TTC9B, TTLL7, TUBA4A, TUBB2A, TUBB4A, TWSG1, TXLNA, TYMS, TYRO3, TYROBP, UBALD1, UBAP1L, UBE2C, UBE2J1, UCHL1, UCP2, UFL1, UGDH, UHRF1, UNC119B, UNC13C, UROS, USP9Y, VAMP1, VAMP5, VAMP8, VANGL2, VARS1, VAT1, VAV2, VCAM1, VCAN, VEZF1, VIM, VIPR1, VSNL1, VWA5B2, WASF2, WDR35, WDR5B, WDR76, WFDC1, WIF1, WIPF3, WLS, WNK2, WNT10B, WNT5A, WSCD2, XPR1, XRCC5, XRN2, YEATS4, YES1, YIF1A, YJEFN3, YPEL3, YPEL4, ZBED1, ZBED3, ZBED4, ZBTB10, ZBTB6, ZC3HAV1, ZC3HC1, ZCCHC12, ZDHHC14, ZDHHC15, ZFAND1, ZFP3, ZFP36L2, ZFR2, ZFYVE28, ZHX2, ZKSCAN4, ZNF107, ZNF141, ZNF217, ZNF22, ZNF253, ZNF260, ZNF300, ZNF311, ZNF365, ZNF367, ZNF385B, ZNF416, ZNF493, ZNF501, ZNF519, ZNF536, ZNF540, ZNF627, ZNF649, ZNF667, ZNF670, ZNF687, ZNF844, ZWINT
